Paper: PMC4359351
Source: Rummagene, which extracts columns of genes from supplementary tables. Genes are given as human symbols even where the study used another organism, and not in the table's order.

Column: 12035_2014_Article_8776.nxml--Symbol
Caption: acid metabolism, cellular growth and proliferation, and cellular assembly and organization, among others (Table **2**)  Partial list of 1-month METH-regulated genes in comparison to 2-h group2 hAutophagyTBC1D14Cell cycleCCNA1CD82CDC25ACDK4CHEK2GADD45GCell differentiationBAMBIDHHDLX1LIMD1NNATVPS52Chromatin remodelingARID2ARID4ACTR9EPC1RNF187RNF113ASp2CoagulationPLGCytoskeletonKIF4AMFAP1DNA repairMPGRAD51DNA replicationPOLD1POLHGrowth factorHGFOSMHomeostasisOCMImmune systemKlra4Ion transportSLC22A7MetabolismPLD4PROCA1ALDOBHddc3PhotoreceptorRHOProtein bindingANKRD50LRRC59ProteolysisMMP13Signal transductionDUSP10DUSP19HIPK3StructuralLAMB3TranscriptionIKZF2JUNDKLF12LEO1LMO1LRCH4NFYBNKX2-4RCOR2TAL2YY1TranslationEIF2AEIF2D
Genes (54): CTR9, LRCH4, RAD51, TAL2, MMP13, HGF, GADD45G, VPS52, PLD4, RHO, ARID4A, EIF2A, CDC25A, PROCA1, ARID2, ANKRD50, JUND, LIMD1, RNF187, DUSP10, TBC1D14, RNF113A, CDK4, CHEK2, LEO1, BAMBI, MPG, NKX2-4, KLF12, CD82, HIPK3, OSM, LMO1, RCOR2, ALDOB, KIF4A, EPC1, DHH, NFYB, EIF2D, DLX1, LAMB3, DUSP19, PLG, OCM, MFAP1, SLC22A7, IKZF2, NNAT, LRRC59, YY1, POLD1, CCNA1, POLH
